Paper: PMC10697815
Source: Rummagene, which extracts columns of genes from supplementary tables. Genes are given as human symbols even where the study used another organism, and not in the table's order.

Column: iyad179.nxml--Protein
Caption: if the same protein was associated with both a CNV (in the current study; **Table 1**)  Significant CNV-protein associations after adjusting for the number of CNVs identifiedWFIKKN1LY9ICAM-2CD200R1PD-L2Siglec-9VEGFR-3IL-18MIC-ABCCL19FR-gammaST1A1CCL4CCL15MIAhOSCAR
Genes (13): CCL15 CCL19 CCL4 CD200R1 FLT4 FOLR3 ICAM2 IL18 LY9 MIA PDCD1LG2 SULT1A1 WFIKKN1
